Paper: PMC10585777
Gene lists read by software from the paper's tables and supplementary files (Rummagene). Names were converted to human gene symbols, whatever the organism studied; row order is not kept.

Column: 40001_2023_1371_MOESM2_ESM.xlsx-Table_S2-Table_S2_Identification_of_DEGs_in_TB_patients
Caption: China. qRT-PCR was carried out with Taq Universal SYBR green Supermix (Bio-Rad, USA). The **2**  Additional file 2: Table S1. Sequences of primers used quantitative real-time PCR (qRT-PCR). Table S2. Identification of DEGs in TB patients. Table S3. Ferroptosis-related genes. Table S4. Identification hub modules by WGCNA
Genes (695): FGL2 LRRC14 IFITM1 DDX55 TUBGCP6 RPL17 PARP3 IGFLR1 TSHZ2 DDAH2 CD27 LIN9 CALHM6 POLB ICOS TNS3 HACD2 CD2BP2 RPS8 TBC1D8 UBAP2 ISG20 PRKCA TRIM56 RETREG1 H2AC18 PRR11 BST2 MOV10 PSMA4 RPL27 CMTR1 SPTLC2 STX10 SLC25A28 LY9 SH3GLB1 TMEM167B BNIP3 RPL39 RPL19 ENOSF1 AKIRIN2 CPEB3 NFE2L2 ZSCAN16 FAM111A MIS12 USP13 TRIB2 AKR1B1 DYRK2 MANBAL HLA-DMA WDFY1 PEX11B ZNF540 NELL2 RRP1B CFAP36 NPM3 CCRL2 TRANK1 MTAP PURA CYBB CARD16 NAT14 DYNLT1 NLRC3 POLG2 KMT2A GNA15 FAS GTPBP8 DESI1 PSTPIP2 CHMP4A ADAM15 GIMAP8 RPL31 RPL27A MICALL1 C1GALT1C1 NPC2 LAMP1 TC2N GAS6 DOCK9 TCERG1 PARP2 DENND1A INTS2 BTN3A3 ARHGEF11 NET1 RPS4Y2 SIGIRR ZNF30 PHTF1 SLC25A23 ABHD2 DECR1 RPS16 LCP2 GAPDH HTATIP2 TAP1 MORC2 SMN1 LRRN3 SCO2 RNF135 ACSS2 RNF114 TMED7 SGSM2 KLHL42 CKLF CABIN1 ACTR1B ZC3H12B CCT4 TOP2B NUP107 RPL35 MACROH2A2 HOOK1 STX6 PSMD4 PSME1 RHBDF2 PARP12 DUSP1 NDN RINL C1QC NAA16 FAM171A1 ADAP2 LAP3 TLR7 ARL5B FCN1 RPL15 MITD1 BAG3 CEP95 NDST2 TMEM219 MARCO GARRE1 PSMB3 GRIN3A SETD1A IFIH1 ZNF529 HOXA9 AZI2 CORO1B ZNF559 ZNF507 NCOA7 RAB11FIP3 TRIM22 VRK2 GRIPAP1 RTTN TBC1D4 MATK GATAD2B AGAP6 RPS29 RILPL2 CASP1 FYB1 KLHL3 DNAJC13 GPR65 EHBP1 RASA3 CLYBL GSTO1 CHMP5 EIF4G3 NIPAL3 MSRB2 TRIM32 RBM17 MTRF1L TRIM5 MANBA RFX7 ZFP14 LRATD2 SP110 VPS13A ANKRD13A EEF1B2 SPATS2L STAT1 RPL7 ASPHD2 KAT2A TESPA1 ZNF26 KPNB1 DOCK10 UTP15 CCNB1IP1 CYB561 PEBP1 MCCC1 BLVRA RPL13A ZNF200 SLC27A3 RAB8A RPS27A IL15 ZNF256 IFI44 CCDC66 RPLP0 ATP6V1B2 SESTD1 NR1H3 IGF2BP3 SOCS1 ABHD14A TADA1 MFGE8 MVB12A NPAT GCH1 ZNF789 TIFA PLEKHO2 LANCL1 GRN LRP1 PATL1 RPS5 SORT1 SAP30 CDK5RAP2 THYN1 MR1 TMEM144 RPL24 PIK3AP1 RBM18 CERK FBXL5 SPDL1 RAB4B DNAJC24 ATAD1 CD14 DENND11 LPGAT1 THOC1 ZNF862 TICAM2 ZNF525 FOXO1 DPYSL2 GYG1 CHCHD6 LDHB TRIM21 GLB1 LAX1 LTA ITK DCUN1D3 SLC6A12 FAM184A METTL3 SESN1 C5 NOSIP GEMIN4 SYF2 ACAD11 CD36 AXIN2 PLAC8 CLEC1A HACD3 ZMYM1 EP400 CSF1R CRY1 ZNF248 CHMP2B SETMAR TLE4 LACTB SMYD4 ZNF275 RHOT1 SNW1 ARAP1 RPL18 SLK TXNDC17 LARP1 VPS36 PHF11 METTL16 IL7R P2RX7 FOXO3B SLC40A1 RPL9 RBBP7 CCR7 CST5 GLRX CD2 MS4A6A FAHD2B ZFP82 JAK2 CD53 BACH2 UCKL1 TXK HSF2 ZNF512 SRBD1 GPA33 ELMOD2 RAPGEF6 AP3M2 S100A6 ITPKB RPS3 EEF1G CNIH4 NLRC5 ZNF594 ZFYVE26 TRIM52 TMEM165 GADD45B LRRK2 IQSEC1 RPL22 NUP88 MTX3 CRK HHEX LGALS8 CASP9 ZNF84 LAPTM4A SPPL2A STAB1 ADD3 OGFR PRP4K DMXL2 XRN1 CCDC14 TLN1 CEACAM1 ETV2 IFIT5 RRAS MICU1 WDR75 OGT CTSL ALPK1 ATXN1L PSMB8 LMTK2 VAMP5 CTNNA1 MOB1A ZNF550 RUBCN ZNF679 HEMK2 SALL2 DDX56 STOML2 SCARB2 FBXO31 DCUN1D4 LCMT2 ADCY3 SLAMF8 IRF7 LYRM7 CARS2 RNASEL ATOX1 NAE1 WDR19 ATP6V0E2 SH2D3C UBR2 SRSF6 RPUSD2 TMEM60 FLNB RNF115 CAMK2N1 ILK DNAJA3 RPS20 SEMA4F AKR1A1 IFI16 SIDT1 LTB4R LHFPL6 SERINC5 H4C3 SAMD9L ELP2 CAMK4 SLITRK4 CNDP2 CDR2 CEP41 PLXDC2 TOMM7 ZC3HAV1 NAGK CASK BCAT1 LEF1 RNASEK GRPEL2 IL27RA ERICH1 PUS7 ORC3 ZNF671 MMS19 ATM ELF4 GPR84 GDAP2 NUP58 RPS13 FBL RPL10A RPS3A NFIL3 RMI1 KCNJ15 PANK2 SNX10 RPL4 CD300A AGPAT2 SKIC3 RPL37A ABHD15 FNBP4 POLR1E LILRA2 MYO9A MAFB EPB41L3 GNS VRK1 RIPK2 GLMN HK3 ZC3H3 RPS6 ALDOB MAL LILRB3 GSDMD PLEKHB1 NOP53 ARHGEF18 TRAFD1 MYC EFR3A KIF22 DUSP3 BRSK1 VEGFB VIPR1 VAMP3 TMEM116 ATF7IP2 IFI30 ZNF106 SAMD4A RASSF7 RPS2 ZNF783 TFPI SIGLEC16 CBR4 FBLN7 NEU1 EPM2AIP1 ZFP90 KLF12 SPOCD1 PLAAT4 TUT7 SH3YL1 SHISA5 OXNAD1 PDE7A TNFRSF25 DPH5 OXCT1 BOLA3 TENT5A ST6GAL1 NT5C3A PLEKHG4 CENPL TYMP ETS1 DENND2D ZBTB14 ATOSA PARP14 PCNT AP4B1 NEMP1 WDR59 TNFAIP2 PAQR8 ZNF260 EMILIN2 CYP2R1 MEGF6 KLF2 POLR3E RYK TNRC6A DIP2B FCGR1A TTC13 SFT2D1 SP4 SCYL2 VCPIP1 PLEKHA1 PFKFB4 DRAM1 GLIPR2 GRAMD1B ZNF827 ANKRD55 RIPK3 ATL2 FANCL SECTM1 CYFIP2 TBC1D2 MEGF9 PPP1R2 ZZZ3 STOML1 GPX7 PFN2 PLPP6 NKRF TAPBP BATF MTCP1 H2BC12 PRKRA ZSCAN18 SLC46A2 MTHFD2 RASGRP1 PRKCH H2AC20 TUT4 EEIG1 GSPT2 UBE2L6 SAT1 H2AC19 CXCL10 RPL7A WDR36 MTA1 MEF2D MICB ANKFY1 CCSER2 PIK3IP1 SUN1 ELAVL1 LDLRAP1 ZNF439 DERA FOXC1 PIWIL4 LRPPRC SNPH TRMT13 TEX10 PSMB10 ZBTB20 RPL5 SNX4 TCN2 MBLAC2 TOR1B TTC3 HSPA6 PASK TM9SF1 GALM SATB1 UBA7 SHTN1 TBC1D2B RPRD2 ITFG1 RRN3 DNAJA1 IRF1 ASPRV1 FKBP15 RPS18 SLC16A10 KCNMB1 SLC7A6 CTRL ZDHHC12 SAMSN1 LYRM1 RPS28 SAMD9 KCND1 CRYZL1 KIF1B TENT4A ANKRD13C PRKCQ PRAG1 ATIC JUNB ZNF805 CDS2 USP9Y MRPL44 MS4A7 MYOF MRPL48 HSD17B8 ALDH6A1 SELENOM TIMM10 PCSK7 ZNF684 UBE2D2 ZCCHC14 CRY2 CCDC136 SIL1 SP140 ZNF395 EEF2K PVRIG S1PR1 ASF1A CD3D BAK1 EIF3E DTX3L TRIM25 SLC41A1 EXOC1 ZNF239 CTSS SDHB ERLIN1 ANKRD46 ALDOC TDRD7 NOL11 TMEM181 EPHX2 SHISAL2A GBP3

Column: 40001_2023_1371_MOESM2_ESM.xlsx-Table_S3-Table_S3_Ferroptosis-related_genes
Genes (240): GPX2 PTGS2 GCH1 WIPI1 FTMT BACH1 ANO6 NOX5 ANGPTL7 ENPP2 BMAL1 HIF1A PEBP1 NNMT SLC38A1 MAP1LC3A MUC1 SLC2A6 JDP2 TP63 CISD2 PLIN2 DUSP1 EGLN2 AIFM2 RB1 EGFR MIOX ELAVL1 TFR2 PANX1 YY1AP1 ISCU DDIT4 ATP5MC3 GPT2 EIF2AK4 TP53 CXCL2 HMGB1 SELENOS AGPAT3 CBS TNFAIP3 SLC3A2 PROM2 GLS2 HILPDA HRAS ATM HERPUD1 HELLS SLC1A5 HBA1 HSD17B11 ALOX12B RRM2 ULK2 MAPK3 SLC2A3 SLC2A14 IL33 LURAP1L KRAS MTOR OXSR1 TXNIP FLT3 HSPB1 MT3 ARRDC3 FTL HMOX1 SCD TLR4 ALOX15B GABARAPL1 SLC2A8 PSAT1 GDF15 KLHL24 KEAP1 MT1G GABARAPL2 DRD5 FADS2 NRAS ALOXE3 IREB2 SLC7A11 CHMP5 UBC ZNF419 ZFP36 ABCC1 ACO1 WIPI2 SIRT1 GABPB1 LPCAT3 SRXN1 TUBE1 NCOA4 NOX1 BNIP3 IDH1 ZEB1 NGB VDAC2 EMC2 CARS1 MTDH PRDX6 JUN PRKAA2 SQSTM1 CAV1 ATG16L1 FBXW7 ATG7 AKR1C1 IL6 ASNS PRDX1 NOX4 ATG3 G6PD TMBIM4 ALOX5 MYB SLC1A4 DUOX2 AKR1C3 CYBB BRD4 RELA SOCS1 DUOX1 TRIB3 ATP6V1G2 FANCD2 SETD1B VLDLR CEBPG MAPK14 CAPG TSC22D3 NCF2 CDO1 TFAP2C SLC40A1 ATF4 SESN2 BECN1 PML HAVCR1 STMN1 GPX4 GOT1 ALOX15 BAP1 XBP1 CHMP6 PRKAA1 VEGFA HAMP NFE2L2 NFS1 DDIT3 ACSF2 ATF3 TF GCLC CDKN2A NOS2 ATG5 ALOX12 EPAS1 YWHAE SLC2A1 AKR1C2 ACVR1B FTH1 ZFP69B DRD4 SAT1 LPIN1 FH LONP1 BID CD44 PLIN4 PGD ALB HSPA5 PCK2 AURKA CS NF2 MAPK9 CA9 MAPK1 STEAP3 RIPK1 SLC7A5 SCP2 CDKN1A ACSL4 HNF4A NQO1 PHKG2 HSF1 DNAJB6 ACSL3 CISD1 ULK1 ATG13 TGFBR1 MAFG RGS4 SP1 IFNG HIC1 LAMP2 EIF2S1 TFRC PIK3CA OTUB1 ATG4D SLC2A12 MAP3K5 RPL8 DPP4 MAPK8 TXNRD1 NOX3 SNX4 CHAC1 SRC STAT3

Column: 40001_2023_1371_MOESM2_ESM.xlsx-Table_S4-Table_S4_Identification_hub_modules_by_WGCNA
Genes (270): HK3 ADAR TBK1 SRPK1 OSM RAB31 SNX27 ITPRIP CHST15 RHOG MSRB2 OSCAR RERE TIMP2 PLAUR VAMP3 ZNF438 PLIN3 STX10 PPP4C TNFRSF1A C1GALT1C1 PANK2 SERPINB1 SETD6 FPR1 DYNLT1 PELI2 KCNJ2 PYCARD TMEM167B FRAT1 SLC15A3 KLF12 MSRB1 PGS1 CYBA DNAJC5 STX11 NABP1 RILPL2 TLR6 SHISA5 RAB7A DENND5A ENTPD1 RNASEL SUSD6 TDRD7 RIT1 CLIC1 AKIRIN2 SLC16A3 PSME1 STAT3 RBM47 USP3 TRANK1 NPAT LRRK2 BST1 PRKCD RBM23 NADK GMPR2 PDK3 LY96 FCER1G LIMK2 POLB TXN CD58 ARAP1 PRCP MAPK14 H2AC19 CEACAM1 IFITM1 ROPN1L GBA1 CASP1 BNIP2 STK3 PTTG1IP PSMB3 PFKFB4 IL1RN SIRPA IFNAR1 CYB5R4 RCBTB2 ZNFX1 PARP9 ZBTB20 IRF1 TRIB1 ZNF200 SLC25A44 UBR2 GNS CEACAM3 LMNB1 GADD45B NUMB TNFSF13B TICAM2 ZDHHC12 ELF4 IFNGR1 FCGR2A LAMP1 IRF9 CTSS BEST1 TPD52L2 RAB20 COP1 TLR4 ETV6 CEBPB ZNF827 RBCK1 GRN NCSTN CASP4 IL1B HTATIP2 SP110 PGD AQP9 SLC26A8 FFAR2 MYD88 FBXL5 RNF135 GLIPR2 CKLF CHMP2A SELL LTBR TRAFD1 PHF21A ATP6V1B2 AGTRAP BAZ1A JAK2 ZNF106 ATP6V0D1 SLC38A1 MSL3 ATG7 RALB LASP1 TRIM25 USP15 LACTB SH3GLB1 TLR5 ZNF275 SORT1 IFI30 SPPL2A TAP1 FRAT2 JAML H2AC20 ZC3HAV1 NFIL3 S100A11 HOOK1 LIN7A SIPA1L2 CLEC4D ZFP36 EDEM2 PATL1 CD14 RAB32 HPSE RNF149 TNFRSF1B HLA-F ATP6V0E1 EFHD2 S100A6 TYROBP MXD1 B4GALT5 CNEP1R1 CNIH4 SMARCD3 SFT2D1 KIF1B CD2BP2 CD300A SAMD9L KPNB1 CDS2 BRI3 FGR DNAJC30 AFF1 HHEX TLR8 HCAR2 HELZ2 PILRA SLA ADM IFNGR2 SRBD1 VCPIP1 MOB1A DYSF HCK PLEKHO2 SERPINA1 TMEM165 STX3 GLRX TMUB2 SQOR EIF4E3 DNTTIP1 KCNJ15 TNFSF10 CYTH4 MLKL RAB24 NBN IL10RB PHTF1 PPP1R3D LYRM1 MARCKS RHBDF2 SBNO2 JUNB TMEM140 MVP GYG1 IFIT2 CXCR1 ITGAM DDX60L FHIP2A GBP2 SAP30L FNDC3B ALPK1 NLRC4 IFI16 YIPF1 SAT1 LTB4R PAK1 GK KMT2A DENND3 PLXDC2 TLR2 TRIM21 PSMB8 SMN1 GRB2 CHMP5 H2AC18 MTX1 DRAM1 NOP10
